Gene lists read by software from the paper's tables and supplementary files (Rummagene). Names were converted to human gene symbols, whatever the organism studied; row order is not kept.

Genes (5): SPP1, IL1B, CD68, CD44, IL6
Column: 41392_2023_1311_MOESM1_ESM.docx-5-Gene
Caption: Notably, up to 70% of the stones have disappeared by 4 weeks (Fig. **1**)  Supplementary information

Paper: PMC9867757
